Source: Rummagene, which extracts columns of genes from supplementary tables. Genes are given as human symbols even where the study used another organism, and not in the table's order.

Genes (6): GCLC, CAV1, PTGS2, HMOX1, NPPA, GPX4
Column: thnov15p4989s1.pdf-2-Gene

Paper: PMC12036865
